Paper: PMC8433398
Gene lists read by software from the paper's tables and supplementary files (Rummagene). Names were converted to human gene symbols, whatever the organism studied; row order is not kept.

Column: 41598_2021_97522_MOESM4_ESM.xlsx-Sheet1-Unnamed_0
Caption: Supplementary Information 4
Genes (277): PLSCR1, INSIG1, ETS2, DSE, LILRA3, TET2, SIPA1L1, GIMAP7, LACTB, TNFAIP8, IL18, PLTP, FFAR2, TLR2, APOBEC3A, SESTD1, CLEC10A, CFP, MAFF, KDM6B, JAML, ITGAX, BACH1, CXCL8, SLC25A37, PBXIP1, NR4A1, LRP1, AQP9, CYRIA, NLRP3, LEPROTL1, NBPF10, NR4A3, CSTA, GBP1, EREG, PLAU, ETS1, CYBB, VCAN, PDE4DIP, OLR1, PLBD1, CD3D, CCDC71L, ANPEP, TNFSF13B, IFI30, PLEK, ALDH2, CD69, TNF, CCDC88A, NCF2, CST7, APLP2, CYB5D1, IL32, PSTPIP2, LST1, MYO9B, RORA, RNF19B, SPAG9, LCP2, MAP3K20, GPR84, ARL8B, PLAUR, CDKN1A, LYZ, PTPN22, TRAF1, SYNE2, RILPL2, RIPK2, ATP2B1, LILRA2, UBE2D1, BCL2A1, VMP1, SLC38A1, GRN, ZNF267, NSMCE3, CNOT6L, MYO1G, CLIC4, PTPRE, PSEN1, PDGFB, MCEMP1, ARHGEF2, CLEC7A, TREM1, ATP13A3, HCK, CCL4, CSGALNACT2, ZFP36L2, SEMA6B, IER3, PTX3, NAMPT, SLC2A6, SERPINB9, DENND5A, COXFA4L3, MARCKS, CD83, ZEB2, CD3E, CD93, LPCAT1, SERPINB8, CCL3, TXNIP, SNN, CXCL2, PLIN2, TEX14, S100A12, PIM3, SLC15A3, HES4, CD300E, PILRA, RUNX3, CSF3R, IRAK2, MNDA, SERPINA1, LIMS1, MAFG, LDLR, CCRL2, NFKB1, CCL20, ICAM4, PPP2R5C, NUMB, SDC4, ADAM17, FYN, PPIF, GCH1, ITGA5, HBEGF, FGL2, DRAM1, PLK3, SELENOP, LILRB1, KYNU, STX11, MCTP1, LYN, SERPINB2, TIMP1, EML4, SLC11A1, TUBA4A, SH3BP2, C19orf38, TNFAIP2, PTPRCAP, SPOCK2, FGD4, KCNE1, AKNA, THBD, C9orf72, TSC22D3, GZMA, BASP1, DMXL2, THBS1, PFKFB3, SOCS3, IL7R, NCR3LG1, EHD1, FCN1, SYTL3, ITM2A, IL1B, STXBP2, SLC31A2, FGR, RNF144B, LILRB2, OTUD1, WARS1, KMO, RBM47, MPEG1, DUSP6, GZMM, GPR132, THAP2, PPP1R15B, GYPC, IL10, ICAM1, MAFB, ABL2, CD7, CLEC12A, SLC43A2, RNASE1, RAPGEF2, PNPLA8, SGK1, CTSL, G0S2, PHLDA2, B3GNT5, IL6R, ABCA1, GK, CDC42SE2, TAOK3, DNAJA4, LILRA5, IL1R2, IL1A, NFKBIZ, OSM, DNAAF1, PTGS2, PIK3R1, TNFAIP6, EMILIN2, VEGFA, CD86, PAPSS2, LTA4H, IGSF6, TPP1, SOD2, SAV1, IFNGR2, NRIP1, PHACTR1, GZMK, MXD1, ADGRE2, ORAI1, ARL5B, CXCR4, FBP1, IRAK3, CD2, MGAT1, B4GALT5, CCL3L1, MAPK6, C5AR1, FNIP2, BID, CLEC4E, PLXDC2, IL1RN, MFSD2A, CSF2RA, CFLAR, TENT5C, CXCL3, TAMALIN, TNIP3, KLF10, CCL5, PURB, RBM38, MAP3K8, CBLB
